Paper: PMC9272990
Gene lists read by software from the paper's tables and supplementary files (Rummagene). Names were converted to human gene symbols, whatever the organism studied; row order is not kept.

Column: DataSheet_1.docx-1-Gene
Caption: The heatmap depicts the expression levels of m6A/m1A/m5C regulated genes in HCC tissues ( **Figure S1**)  Click here for additional data file
Genes (369): ABCA12 ABCB5 ACTL8 ADAMTS20 ADCY1 ADGRB2 ADGRE1 AGR2 AIM2 ALX1 ALX4 ANK1 ANKLE1 ANKRD18B ANKRD7 ANO1 ANO4 APCDD1L ARL14 ARL9 ARMC3 ART5 ARX AVPR1A B3GNT7 BCAT1 BEND6 BIRC7 BOLL BRS3 C7orf57 C8orf88 CA9 CACNA1G CADM2 CALB2 CALCR CALHM3 CAMKV CARD14 CCDC177 CCDC74B CCNJL CD177 CD1A CD300LG CDC20 CDH10 CDH17 CDK5R2 CEP55 CFAP61 CFHR3 CFHR4 CHGA CHODL CHRNA1 CHRNA4 CIMAP3 CKMT1B CLDN6 CLEC2L CLPSL2 CNDP1 COL8A2 COLEC12 CPA2 CPA4 CPNE6 CRYBB1 CRYGS CST1 CTAG2 CTRB1 CTXN1 CUZD1 CXCL5 CXorf66 CYP24A1 CYP2A13 CYP2A6 CYP2A7 CYP2B6 CYP2C8 CYP3A4 CYP7A1 CYP8B1 DAW1 DCHS2 DDN DEFB132 DLL3 DLX2 DMBT1 DMRT2 DNAJC5G DNER DPF1 DRD1 DRD2 DRP2 EFNA5 ELFN1 EPHA5 EPHA6 ERICH4 ERP27 ERVMER34-1 EYA4 FABP5 FABP6 FABP7 FAM163A FBN2 FBP1 FCGBP FGF9 FIBCD1 FKBP10 FNDC5 FOXD1 FOXF2 FOXJ1 FRMD5 FZD2 G6PD GABRA2 GABRA3 GAP43 GCNT1 GFY GIPR GJA3 GLS2 GLYAT GLYATL3 GNMT GPLD1 GPM6B GPR63 GPR84 GPRC6A GRIP1 GYS2 HAO2 HAPLN1 HAVCR1 HBQ1 HECW1 HEPACAM2 HMCN2 HMGA2 HOXB8 HOXB9 HOXC13 HOXD11 HPCA HPDL HPSE2 HS3ST5 HSD17B13 HSPA6 HTR1F HTR3A IBSP IGDCC3 IGF2BP3 IGLON5 IGSF11 IGSF23 IL31RA INSM1 ISL2 ISM2 KCNK2 KCNV1 KIAA1549L KIF2C KIF3C KLF14 KLRC2 KRT17 L1CAM LAMP5 LCTL LEMD1 LHFPL3 LHFPL5 LIN28A LIN28B LRP8 LRRIQ1 MAGEA10 MAGEA4 MAPK15 MFAP2 MFSD2A MLF1 MMP13 MPP2 MS4A15 MSC MYADML2 MYBPC2 MYBPC3 MYLK2 MYO3A NCCRP1 NDP NDST4 NEFH NEFL NEFM NEUROG3 NHLH2 NKAIN4 NKPD1 NLRP2 NLRP6 NMU NPPB NR0B1 NTRK1 NTS OLFM4 OPRD1 OPRPN OR8A1 OTOGL PANX3 PCK1 PEBP4 PFN2 PGLYRP2 PGLYRP4 PITX2 PITX3 PKIA PKIB PKM PLAC1 PLAU PLBD1 PLEKHS1 PLTP PNPLA1 POPDC3 POU3F2 PPFIA4 PPP1R14C PRAME PRAMEF15 PRDM9 PRKCG PRODH PRR20G PRSS2 PRSS21 PRUNE2 PSMA8 PTHLH PTPRN PTPRQ RASGEF1A RASSF9 RCOR2 RFPL4B RFX6 RGS13 RGS17 RHOV RIMKLA RIPPLY2 RNF183 RTL1 S100A3 SAGE1 SBSN SCG3 SCN5A SDS SEC14L3 SEMA3A SEMA3E SEPTIN14 SERPINI1 SEZ6L SH2D5 SHISA3 SHOX2 SLC10A1 SLC10A4 SLC16A3 SLC22A1 SLC22A7 SLC28A3 SLC2A1 SLC30A8 SLC38A5 SLC51A SLC6A15 SLC7A10 SNAP91 SOHLH2 SORCS1 SPACA7 SPATA16 SPATA17 SPATA46 SPIB SPINK13 SPINK4 SPMIP1 SPOCD1 ST6GALNAC5 STAC STARD6 STEAP1B STK32A STRA6 SV2A SYT16 TAT TCF24 TCN1 TDRD5 TEKT2 TERB2 TEX15 TFF2 TGFB2 THRSP TLL2 TLR10 TM4SF19 TMEM158 TMEM52B TMEM63C TMSB15A TNFAIP6 TNFRSF11B TNNT1 TPBG TRDN TRH TRIM54 TRIM67 TRIM72 TRIP13 TRPA1 TRPV5 TSPAN10 TTC36 TUBAL3 TUBB3 TWIST1 UCHL1 UGT1A10 UGT8 UNC13C UPK1B UPP2 VCX VTCN1 VWA2 VWA5B2 VWDE ZBBX ZNF280A

Column: DataSheet_1.docx-2-Gene
Caption: The heatmap depicts the expression levels of m6A/m1A/m5C regulated genes in HCC tissues ( **Figure S1**)  Click here for additional data file
Genes (127): ALX1 ANKRD7 ANO1 ARMC3 ART5 B3GNT7 BCAT1 BOLL C7orf57 C8orf88 CALB2 CALHM3 CCNJL CDC20 CEP55 CFHR3 CFHR4 CHODL CLDN6 CLEC2L CTAG2 CXCL5 CYP2C8 CYP8B1 DAW1 DCHS2 DDN DMRT2 DNAJC5G DRP2 EFNA5 ELFN1 EPHA6 FABP5 FABP6 FBN2 FCGBP FGF9 FIBCD1 FKBP10 G6PD GABRA3 GLYAT GPR63 GPR84 GYS2 HAVCR1 HECW1 HEPACAM2 HMCN2 HMGA2 HOXB8 HOXD11 HS3ST5 IBSP IGF2BP3 IGLON5 ISL2 ISM2 KCNV1 KIF2C KIF3C KRT17 LIN28B LRP8 LRRIQ1 MAGEA10 MFAP2 MLF1 MPP2 MSC NEFM NLRP6 NMU NR0B1 OR8A1 OTOGL PCK1 PFN2 PGLYRP4 PITX2 PITX3 PKIA PKIB PKM PLAC1 PLBD1 POU3F2 PPFIA4 PRAME PRDM9 PRR20G PSMA8 PTPRN PTPRQ RCOR2 RFPL4B RFX6 RGS17 RIMKLA RIPPLY2 SH2D5 SLC10A4 SLC16A3 SLC2A1 SOHLH2 SPIB SPINK4 SPOCD1 ST6GALNAC5 STAC STRA6 SV2A SYT16 TAT TCF24 TERB2 TEX15 TGFB2 TLR10 TMEM158 TNFRSF11B TRIP13 TTC36 UGT1A10 UNC13C ZNF280A

Column: fimmu-13-918140.nxml--Gene
Caption: IGF2BP1, YTHDC1, and IGF2BP2 were influencing factors for poor prognosis in HCC patients ( **Table 4**)  The effect of m6A/m1A/m5C regulated genes on the prognosis of HCC patients determined using univariate Cox regression analysisYBX1TRMT6RRP8YTHDF2LRPPRCNSUN4YTHDF1TRMT10CIGF2BP3METTL3DNMT3ADNMT1NOP2TRMT61BRBM15BKIAA1429ALYREFHNRNPA2B1TRMT61AALKBH1HNRNPCRBMXDNMT3BBMT2WTAPNSUN3TRDMT1NSUN2NSUN5ZC3H13IGF2BP1YTHDC1IGF2BP2
Genes (33): ALKBH1 ALYREF DNMT1 DNMT3A DNMT3B HNRNPA2B1 HNRNPC IGF2BP1 IGF2BP2 IGF2BP3 LRPPRC METTL3 NOP2 NSUN2 NSUN3 NSUN4 NSUN5 RBM15B RBMX RRP8 SAMTOR TRDMT1 TRMT10C TRMT6 TRMT61A TRMT61B VIRMA WTAP YBX1 YTHDC1 YTHDF1 YTHDF2 ZC3H13

Column: fimmu-13-918140.nxml--Gene_1
Genes (22): ALKBH5 ALYREF DNMT1 DNMT3A DNMT3B FTO IGF2BP2 IGF2BP3 LRPPRC METTL3 NOP2 NSUN2 NSUN7 RBM15B RBMX RRP8 SAMTOR TRMT6 YTHDC1 YTHDC2 YTHDF2 YTHDF3
